Paper: PMC12419286
Gene lists read by software from the paper's tables and supplementary files (Rummagene). Names were converted to human gene symbols, whatever the organism studied; row order is not kept.

Column: medi-104-e44313-s001.xlsx-Table_S1-Table_S1_DEGs_identification
Genes (269): A2M, ABCA8, ABI3BP, ACOX2, ACP5, ACTA2, ACTR3, ADAMTS1, ADGRF5, ADM, ADM2, AGPAT5, AKR1C3, ALOX5AP, ALPL, ANPEP, AOX1, APOE, ARHGDIB, ARID5B, ASPM, ASPN, AVPI1, AXL, BAMBI, BUB1B, C1QA, C1QB, C1S, CA12, CA2, CAV1, CAV2, CAVIN1, CAVIN3, CCN1, CCN2, CCN5, CCNB2, CCND1, CD14, CD248, CD55, CD9, CDC20, CDH15, CDK4, CEBPZ, CHMP1B, CHSY1, CITED2, CKB, CKS1B, CKS2, CLEC11A, CNN1, CNTNAP1, COL10A1, COL3A1, COL5A2, COL8A1, COLEC12, COMP, COX6C, COX7B, CPA4, CPE, CPVL, CRYAB, CSF1R, CSRP1, CSRP2, CTSK, CXADR, CXCL12, CYP1B1, DCBLD2, DECR2, DENND2A, DEPP1, DHRS3, DLX5, DNMT1, DPT, DTL, DUSP1, EDNRA, EFEMP1, EFEMP2, EFNA1, EGR1, ENG, EPAS1, EPB41L3, FADS3, FCER1G, FGFR3, FHL1, FLOT2, FOSB, FST, FSTL3, FXYD6, G0S2, GAS6, GGH, GIMAP4, GJA1, GLIPR1, GLS, GMNN, GPNMB, GPX7, H1-2, H2AZ1, H2BC12, HAT1, HBB, HDAC2, HERC5, HEY1, HLA-DMB, HLA-DPA1, HLA-DRA, HOXC8, HS3ST3A1, HSD17B7, HSPB6, IBSP, IER3, IFI16, IFI44, IGF2BP3, IGFBP2, IGFBP3, IGFBP4, IGFBP6, IGFBP7, IL18, IL6, IMPA2, IRS2, ITGA5, KIF20A, KIF2C, KLF9, KPNA2, KRTAP1-1, LAPTM4B, LAPTM5, LCP1, LDHB, LEF1, LHFPL6, LHPP, LIMA1, LIMS2, LRRC15, LTBP2, LUM, LYZ, MAD2L1, MAFB, MCM4, MCTS1, MEF2C, MFAP5, MFGE8, MGP, MLLT11, MMP11, MMP13, MMP9, MS4A6A, MSH6, MSX1, MT2A, MTDH, MVP, MX1, MXRA5, MYL9, NDN, NES, NPR3, NPTX2, NQO1, NUCB2, NUSAP1, OLFML2B, OMD, OSBPL8, PALM, PBK, PCOLCE2, PDE7B, PENK, PGM1, PHLDA3, PHTF2, PLEKHA5, PLPP3, PLVAP, PNPLA2, PPP1R3C, PPT1, PRC1, PRKDC, PSG5, PSMC5, PSMD14, PTBP2, PTGES3, PTMA, PTX3, RBBP7, RDH11, RGS4, RIN2, RNASE1, ROR2, RPL7, RPN2, RPS28, RRAS, S100A4, SATB2, SCRG1, SELENOP, SERPINA3, SERPINE1, SLC14A1, SNRPA1, SNX10, SOX18, SPARCL1, SPP1, STAB1, STAT4, STC2, STIL, TAGLN, THBS1, TM4SF1, TM9SF2, TMEM51, TNFRSF11B, TNFRSF21, TNS1, TOP2A, TPD52L1, TRIB3, TRIM22, TSLIG3A, TST, TYMS, TYROBP, UBE2V2, UROS, USP49, VASH1, VWF, WASF3, WWP1, YES1, ZFP36, ZFP36L1, ZNF14, ZYX

Column: medi-104-e44313-s001.xlsx-Table_S4-Unnamed_3
Genes (170): ABHD4, ABT1, ADGRE1, ADHFE1, AMFR, AP3M1, APCDD1, APEX1, ARHGAP1, ARSG, ATP6V0A1, ATPAF1, BACE2, BAZ2B, BIVM, C12orf75, CASP2, CAV2, CAVIN3, CCDC170, CCDC88B, CCR2, CCSAP, CCZ1B, CD5, CDC42EP2, CDHR1, CKAP2, CLC, CLEC2B, CLEC4G, CLK4, CMSS1, COLQ, COPB1, CPA3, CYP4F3, DENND5A, DHX32, DHX58, DLEU7, DPEP3, DSC1, DUSP22, EBF1, EFHB, EML4, ENPP3, EPHB4, EXOC2, FAM131B, FCGR2A, FGD3, FKBP11, FKBP15, FTH1, FTO, GALNT4, GATAD2A, GGCT, GPHN, GRAP, HDC, HDDC2, HGD, HSBP1, HSD17B13, IPO11, IPO8, ISCA2, JAML, JUND, KLHL5, LAT2, LCP2, LEMD3, LIMS2, LRP1, LRRN1, LSM4, MARCO, MATN2, MCOLN3, MED15, MEF2C, MGAT5, MLKL, MMUT, MS4A3, MTO1, MUC1, NABP1, NDUFV3, NELL2, NFIL3, NFXL1, NOTCH4, NTPCR, NUAK1, NUP50, PACSIN2, PAQR8, PARP1, PARP11, PDXK, PFAS, PFKFB3, PHGDH, PIGB, PIP4K2A, PKP4, PMP22, PNPLA8, POLL, POMC, PPP3R1, PRKCSH, PSEN1, PSMB10, PSTPIP1, PTGDR, QKI, RAB23, RAB3IP, RAB4A, RABAC1, RAD23A, RNASET2, RORA, RPA1, RPL8, RRAGD, RTF2, RTN4, SCARF1, SEC23B, SH2D3C, SHD, SHPK, SLC14A1, SLC25A3, SLC38A10, SLC45A3, SLC7A5, SMAP1, SNAPC5, SSR1, SUMF1, TAGLN, TCL1B, TMCC2, TMEM97, TMTC1, TNFRSF9, TP53I3, TPK1, TRIM24, TRIM25, TTC38, UBL3, UROS, USP48, VOPP1, WDR5B, XCL1, ZFP30, ZNF175, ZNF200, ZNF66, ZNF85
